Source: Rummagene, which extracts columns of genes from supplementary tables. Genes are given as human symbols even where the study used another organism, and not in the table's order.

Genes (9): PCK2, FBP1, IRS2, ATP5F1B, FASN, IRS1, NR1H3, ACLY, GCK
Column: ijms-23-13956.pdf-1-Gnens

Paper: PMC9692342
